Paper: PMC7969939
Source: Rummagene, which extracts columns of genes from supplementary tables. Genes are given as human symbols even where the study used another organism, and not in the table's order.

Column: 41598_2021_Article_85625.nxml--Antigen_protein
Caption: each antibody and the fluorescence intensity of the cells was measured from 9 to 1**2**  Antibodies used for flow cytometryADAMTS4ABCA7TREM2DAP12NeprilysinCX3CR1CR3(CD11b/c)CD68Clec7a/Dectin-1PTGEs (Prostaglandin E synthase)Socs3 (suppressor of cytokine signaling 3)ADAM10ADAM17NMDAR1NMDAR2
Genes (9): TREM2, GRIN1, CD68, ABCA7, TYROBP, ADAM17, ADAM10, ADAMTS4, CX3CR1
